Paper: PMC11325029
Gene lists read by software from the paper's tables and supplementary files (Rummagene). Names were converted to human gene symbols, whatever the organism studied; row order is not kept.

Column: Presentation1.pdf-2-Protein
Genes (40): AHNAK, CASP14, CCDC80, CCN1, CCN2, CLTC, COL4A2, DSC1, DSG1, EDIL3, EIF4G1, FLNB, HHIPL2, HSPA2, HSPG2, IQGAP1, KRT1, KRT10, KRT16, KRT18, KRT2, KRT9, LAMA1, LAMB1, LMNA, LOXL2, MAP4, MATN2, MDK, MYH9, NID1, NID2, NOG, NTN1, PCOLCE2, PLEC, SEMA3C, SEMA3E, SPTBN1, TGFBI

Column: Presentation1.pdf-3-Unnamed_0
Genes (32): ADAMTS15, AHNAK2, ANOS1, COL12A1, CRISPLD1, DSG2, DSP, DST, ERBIN, FLOT1, FLOT2, GDF15, KRT8, LAMA3, LAMB3, LAMC2, MACF1, MACROH2A1, MFGE8, MPRIP, NTN4, PTPRF, RAI14, SERPINE2, SRPX, TFPI2, TJP1, TJP2, TNS3, TUBB4B, UTRN, VDAC1

Column: Table1.xlsx-S2_Raw_Data_and_QSpec_analysis-Supplementary_Table_S2_DU145_Integrin_Adhesion_Complexes_IACs_Scaffold_Analysis_Raw_Data_and_the_Results_of_the_QSpec_Statistical_Analysis
Genes (899): A2M, AARS1, ABCE1, ABCF1, ABCF2, ACAT2, ACLY, ACTB, ACTBL2, ACTC1, ACTN1, ACTN4, ACTR2, ACTR3, ADAMTS15, ADAMTSL4, ADD1, ADD2, AFAP1, AFP, AGFG1, AGO2, AGRN, AHCY, AHNAK, AHNAK2, AHSG, AIMP1, AIMP2, ALB, ALDOA, ALOX12B, ANGPTL4, ANLN, ANOS1, ANXA1, ANXA2, ANXA5, ANXA6, ANXA7, AP1G1, AP2A1, AP2A2, AP2B1, AP2M1, AP2S1, AP3B1, AP3D1, APEX1, APLP2, APOE, APOH, APP, APRT, ARF4, ARG1, ARHGAP18, ARHGAP5, ARHGEF1, ARHGEF2, ARHGEF7, ARPC1B, ARPC2, ARPC4-TTLL3, ARSJ, ATP1A1, ATP5F1A, ATP5F1B, AURKB, AZGP1, B3GALT6, B4GALT3, B4GALT4, BDNF, BLMH, BMP1, BMP5, BMPER, BRIX1, BTF3, BUB3, BYSL, BZW2, C1QL4, C1QTNF3, C1orf35, C3, C4A, C5, C7, C8B, C9, CAD, CAMK2D, CAP1, CAPN2, CAPNS1, CAPRIN1, CAPZA1, CAPZB, CASP14, CAT, CAVIN1, CC2D1A, CCDC80, CCL20, CCN1, CCN2, CCT3, CCT4, CCT5, CCT6A, CCT8, CD44, CD81, CD9, CDC42, CDH1, CDK11B, CELSR1, CEMIP, CEMIP2, CENPV, CEP170, CFL1, CFL2, CHCHD3, CHMP2A, CHPF2, CHST11, CHST12, CHST14, CHST3, CHST7, CILP, CKAP4, CKAP5, CLEC3B, CLIC1, CLIP1, CLSTN1, CLTA, CLTC, CLU, CNN2, CNN3, CNOT1, CNOT12, CNP, CNTNAP1, COCH, COL12A1, COL18A1, COL4A1, COL4A2, COL5A1, COL5A2, COL5A3, COL6A1, COL6A3, COPA, CORO1B, CORO1C, CPA4, CPN1, CPNE1, CPNE3, CPSF7, CPZ, CRISPLD1, CRISPLD2, CS, CSDE1, CSK, CSNK1A1, CSNK2A1, CSRP1, CSTA, CTHRC1, CTNNA1, CTNND1, CTSA, CTSD, CTSF, CTSV, CTTN, CUL1, CXCL16, CYCS, CYFIP1, DAB2IP, DAPK3, DARS1, DBN1, DCXR, DDX1, DDX17, DDX18, DDX21, DDX39B, DDX3X, DDX42, DDX46, DDX5, DDX6, DEK, DHX15, DHX36, DHX57, DHX9, DIAPH1, DIP2B, DIPK2A, DIPK2B, DKC1, DKK1, DLG1, DNAAF5, DNAJA1, DNAJA2, DNAJB1, DNAJB11, DNAJB4, DNAJC16, DNAJC8, DNM2, DNMT1, DOCK7, DPYSL2, DRG1, DSC1, DSC3, DSG1, DSG2, DSP, DST, DYNC1H1, DYNLL1, EBNA1BP2, ECM1, EDIL3, EEF1A1, EEF1A2, EEF1D, EEF1G, EEF2, EGFL7, EGFR, EHD2, EHD3, EHD4, EIF1AX, EIF2A, EIF2S1, EIF2S2, EIF2S3, EIF3A, EIF3B, EIF3C, EIF3D, EIF3E, EIF3G, EIF3I, EIF3L, EIF4A1, EIF4A3, EIF4B, EIF4G1, EIF4G2, EIF4H, EIF5A2, ELAVL1, ENO1, EPB41L2, EPHA2, EPRS1, EPS15, EPS15L1, ERBIN, ERC1, ESYT1, ETF1, EXT1, EZR, F10, F13A1, F2, F5, FASN, FAU, FBL, FBLN1, FBLN7, FCHO2, FEN1, FERMT2, FERMT3, FGF2, FGFBP1, FGFBP3, FGFRL1, FGG, FHL2, FLG2, FLNA, FLNB, FLNC, FLOT1, FLOT2, FN1, FSTL3, FTH1, FTL, FUS, FXR1, FXR2, G3BP1, G3BP2, G6PD, GAL, GALNT2, GANAB, GAPDH, GAR1, GC, GCN1, GCNT3, GDF15, GFPT1, GGCT, GIT2, GLG1, GLT8D1, GLUD1, GNAS, GNB1, GNB4, GNG12, GNL3, GPATCH4, GPC1, GPI, GPRC5A, GSDMA, GSR, GSTA5, H1-0, H1-1, H1-10, H1-2, H1-4, H1-5, H2AJ, H2BC11, H2BC5, H3-3B, H4C8, HABP2, HAL, HBA2, HBD, HDLBP, HGD, HGFAC, HHIPL2, HK1, HLA-A, HLA-B, HMGB1, HMGB2, HNRNPA1, HNRNPA2B1, HNRNPAB, HNRNPC, HNRNPD, HNRNPF, HNRNPH1, HNRNPH3, HNRNPK, HNRNPM, HNRNPR, HNRNPU, HP1BP3, HPSE, HRNR, HSP90AA1, HSP90AB1, HSP90B1, HSPA1A, HSPA2, HSPA5, HSPA8, HSPA9, HSPB1, HSPD1, HSPG2, HTATIP2, HTRA1, HYOU1, IARS1, IGF2, IGF2BP2, IGFALS, IGFBP2, IGFBP3, IGFBP4, ILF2, ILF3, ILK, IMMT, IMPDH2, IPO5, IPO7, IQGAP1, ISOC1, ITCH, ITGA3, ITGA6, ITGAV, ITGB1, ITGB3, ITGB5, ITIH2, ITIH3, ITIH4, ITSN1, ITSN2, JUP, KANK1, KANK2, KARS1, KCNAB2, KIDINS220, KIF14, KIF2A, KIF2C, KIF5B, KLK7, KPLCE, KPNA2, KPNB1, KPRP, KRT1, KRT10, KRT13, KRT14, KRT16, KRT17, KRT18, KRT19, KRT2, KRT33A, KRT5, KRT6A, KRT6B, KRT7, KRT77, KRT78, KRT8, KRT80, KRT85, KRT9, LAMA1, LAMA3, LAMA5, LAMB1, LAMB2, LAMB3, LAMC1, LAMC2, LAMP1, LASP1, LDHA, LDHB, LGALS1, LGALS3, LIMA1, LIMCH1, LIMD1, LMNA, LMNB1, LMNB2, LMO7, LOXL2, LPP, LRPPRC, LRRC47, LTBP1, LTBP2, LTBP3, LTBP4, LUZP1, LYN, MACF1, MACROH2A1, MAGED2, MAP4, MARCKS, MATN2, MATN3, MATR3, MBTPS1, MCAM, MCM3, MCM5, MDH2, MDK, MEST, MFGE8, MGAT5, MGST3, MINPP1, MMP15, MMP19, MOB1B, MPO, MPRIP, MRTO4, MSN, MST1, MTCH2, MTCL1, MTHFD1, MYADM, MYBBP1A, MYH10, MYH14, MYH9, MYL12A, MYL6, MYLK, MYO18A, MYO1B, MYO1C, MYOF, NAA15, NACA, NAP1L1, NARS1, NCCRP1, NDNF, NEDD4, NEMF, NF2, NFIC, NGF, NID1, NID2, NME2, NMT1, NOG, NONO, NOP56, NOP58, NOTCH3, NPM1, NPW, NQO1, NRP1, NSUN2, NT5E, NTN1, NTN4, NUCLEOLIN, NUDT21, NUMB, NUP155, NXF1, OGDH, OGN, OLA1, OLFML3, P4HB, PABPC1, PABPC4, PAICS, PAK4, PALLD, PALM2AKAP2, PAM, PARP1, PARVB, PCBP1, PCBP2, PCM1, PCOLCE2, PDCD10, PDCD6IP, PDGFB, PDGFRL, PDIA3, PDIA6, PDLIM1, PDLIM2, PDLIM5, PDLIM7, PEAK1, PFKP, PFN1, PGAM2, PGD, PGK1, PGM1, PHB2, PHLDB2, PI15, PICALM, PIP, PIP4K2A, PIP5K1A, PKM, PKP1, PLA1A, PLAT, PLAU, PLAUR, PLBD1, PLEC, PLG, PLS1, PLS3, PLTP, POSTN, PPFIA1, PPFIBP1, PPIA, PPIB, PPIC, PPP1CA, PPP1CB, PPP1R12A, PRDX1, PRDX2, PRDX6, PRG4, PRKAA1, PRNP, PROS1, PRP4K, PRPF19, PRPF8, PRSS12, PRSS23, PSMA3, PSMA6, PSMC1, PSMC2, PSMD2, PTBP1, PTK2, PTP4A2, PTPRF, PURA, PXN, PYGL, QSOX1, RAB10, RAC1, RAI14, RAN, RAP1B, RARS1, RASAL2, RBMX, RCC2, RDX, RFLNB, RHOA, ROCK2, RPF2, RPL10, RPL10A, RPL11, RPL12, RPL13A, RPL14, RPL15, RPL17, RPL18, RPL18A, RPL19, RPL21, RPL22, RPL23, RPL23A, RPL24, RPL26, RPL27, RPL27A, RPL28, RPL29, RPL3, RPL30, RPL31, RPL32, RPL34, RPL35, RPL35A, RPL36, RPL36AL, RPL37, RPL37A, RPL4, RPL5, RPL6, RPL7, RPL7A, RPL8, RPL9, RPLP0, RPN1, RPS11, RPS13, RPS14, RPS15A, RPS16, RPS17, RPS18, RPS19, RPS2, RPS20, RPS23, RPS24, RPS25, RPS26, RPS27, RPS27A, RPS3, RPS3A, RPS4X, RPS5, RPS6, RPS7, RPS8, RPS9, RPSA, RRP1, RRS1, RSL1D1, RTCB, RTRAF, RUVBL1, RUVBL2, S100A10, S100A14, S100A16, S100A8, S100A9, SARNP, SBDS, SCRIB, SEMA3C, SEMA3E, SEMA3F, SEPTIN10, SEPTIN11, SEPTIN7, SEPTIN8, SEPTIN9, SERBP1, SERPINA12, SERPINB12, SERPINB3, SERPINC1, SERPIND1, SERPINE1, SERPINE2, SERPINF1, SERPINF2, SERPINH1, SETD3, SF3B3, SFPQ, SFRP1, SHC1, SLC25A3, SLC25A6, SLC3A2, SMOC1, SND1, SNRPA, SNRPB, SNRPD1, SNRPD2, SNRPD3, SNRPE, SNRPF, SNTB2, SNX6, SPON1, SPRR2E, SPTAN1, SPTBN1, SPTBN2, SQSTM1, SREK1IP1, SRP14, SRP68, SRP72, SRP9, SRPX, SRSF7, SSB, ST13, ST6GAL1, STAT1, STAT3, STC2, STK26, STOM, STOML2, STON2, STRAP, SUB1, SUPT16H, SVEP1, SVIL, SYNCRIP, SYNM, SYNPO, TAGLN2, TARS1, TCOF1, TES, TFPI, TFPI2, TGFB1, TGFB2, TGFBI, TGM1, TGM2, TGM3, THBS1, THBS3, THBS4, THRAP3, THSD4, TIMP2, TIMP3, TINAGL1, TJP1, TJP2, TKT, TLN1, TMOD3, TNC, TNFRSF6B, TNIK, TNS3, TOP1, TOP2A, TOR1B, TP53I13, TPI1, TPM1, TPM3, TPP2, TPST1, TRIM25, TRIP6, TSR1, TUBA1B, TUBA1C, TUBB, TUBB3, TUBB4B, TXN, UBE2O, UGDH, UNC45A, UPF1, UPF2, USP10, UTP23, UTRN, VCL, VCP, VDAC1, VDAC2, VDAC3, VIM, VTN, VWA1, WDR1, WNT10B, WNT5A, WNT5B, WNT7B, WNT9A, XRCC5, XRCC6, YBX1, YWHAG, YWHAQ, YWHAZ, ZCCHC17, ZFR, ZNF185, ZYX

Column: Table1.xlsx-S3_DU145_IACs_Coverage-Unnamed_1
Genes (231): ACLY, ACTB, ACTN1, ACTN4, ACTR3, AHNAK, AHNAK2, ALDOA, ANXA1, ANXA2, AP2A1, AP2A2, AP2B1, AP2M1, APEX1, ARPC1B, ARPC2, BMP1, BRIX1, C3, CAP1, CAPZA1, CCN1, CCN2, CFL1, CLTA, CLTC, CNN3, COL12A1, COL18A1, COL4A1, COL4A2, CORO1C, CRISPLD2, CSRP1, CTHRC1, CTNND1, CTTN, DDX17, DDX3X, DDX5, DHX9, DKK1, DNM2, DST, DYNC1H1, EBNA1BP2, EEF1A1, EEF2, EIF2S1, EIF2S2, EIF2S3, EIF3B, EIF4A1, ENO1, EPRS1, ERC1, ESYT1, EZR, FASN, FAU, FBL, FERMT2, FERMT3, FLNA, FLNB, FLNC, FLOT1, FLOT2, G3BP1, GDF15, H1-0, H1-10, H1-2, H1-4, H1-5, H2BC11, HK1, HMGB1, HNRNPC, HNRNPF, HNRNPH1, HNRNPK, HNRNPM, HNRNPU, HP1BP3, HSPA1A, HSPA5, HSPA8, HSPB1, HSPG2, HTRA1, IARS1, IGFBP2, ILF2, ILF3, ILK, IQGAP1, ITGA3, ITGAV, ITGB1, ITGB5, ITSN1, KANK2, KRT1, KRT10, KRT18, KRT19, KRT2, KRT5, LAMA5, LAMB1, LAMB2, LAMC1, LASP1, LDHA, LDHB, LGALS1, LIMA1, LMNA, LOXL2, LPP, LTBP1, LUZP1, MACF1, MACROH2A1, MAP4, MATN2, MCM3, MDK, MFGE8, MPRIP, MSN, MYH10, MYH14, MYH9, MYL12A, MYL6, MYO1B, MYO1C, MYOF, NACA, NID1, NONO, NPM1, NTN1, NTN4, NUCLEOLIN, PDLIM5, PDLIM7, PFKP, PHLDB2, PKM, PLEC, PLS3, POSTN, PPFIA1, PPFIBP1, PPIA, PPP1CA, PPP1CB, PPP1R12A, PRDX1, PRSS12, PRSS23, PXN, RAC1, RAI14, RDX, RHOA, RPL10, RPL17, RPL19, RPL22, RPL23, RPL23A, RPL24, RPL26, RPL27A, RPL29, RPL32, RPL35, RPL4, RPL5, RPL6, RPL7, RPL7A, RPL8, RPS14, RPS15A, RPS23, RPS24, RPS26, RPS4X, RPS8, SEMA3C, SEPTIN11, SEPTIN7, SEPTIN9, SERPINE2, SNRPB, SNTB2, SPTAN1, SPTBN1, SQSTM1, SVIL, TAGLN2, TARS1, TFPI, TFPI2, TGFBI, THBS1, THSD4, TJP1, TJP2, TKT, TLN1, TNC, TNS3, TPM3, TUBA1C, TUBB4B, UGDH, UTRN, VCL, VDAC3, VIM, YBX1, YWHAG, YWHAZ, ZYX

Column: Table1.xlsx-S3_DU145_IACs_Coverage-Unnamed_2
Genes (24): ACTN1, ACTN4, ANXA1, BRIX1, FAU, FERMT2, FLNC, H1-10, HP1BP3, ILK, IQGAP1, ITGAV, ITGB1, LASP1, LPP, PDLIM5, PDLIM7, PLS3, PXN, RPL23A, TLN1, TNS3, VCL, ZYX

Column: Table1.xlsx-S3_DU145_IACs_Coverage-Unnamed_3
Genes (69): A2M, ADAMTS15, AGRN, ANGPTL4, ANXA1, ANXA2, BDNF, BMP1, BMPER, CCN1, CCN2, CLEC3B, COCH, COL12A1, COL18A1, COL4A1, COL4A2, CRISPLD1, CRISPLD2, CTHRC1, EDIL3, F13A1, F2, FLG2, GDF15, HABP2, HPSE, HSPG2, HTRA1, IGFBP2, ITIH2, LAMA1, LAMA3, LAMA5, LAMB1, LAMB2, LAMB3, LAMC1, LAMC2, LGALS1, LOXL2, LTBP1, MATN2, MDK, MFGE8, NID1, NTN1, NTN4, PCOLCE2, PDGFB, PLAU, PLG, POSTN, PRG4, PRSS12, SEMA3C, SERPINB12, SERPINC1, SERPIND1, SERPINE2, SFRP1, SRPX, TGFBI, THBS1, THBS3, THSD4, TNC, VTN, WNT7B
